Gene lists read by software from the paper's tables and supplementary files (Rummagene). Names were converted to human gene symbols, whatever the organism studied; row order is not kept.

Genes (33): CFTR, CYP1A1, CYP1A2, CYP2A13, CYP2A6, CYP2B6, CYP2C19, CYP2C8, CYP2C9, CYP2D6, CYP2E1, CYP2F1, CYP2J2, CYP2R1, CYP2S1, CYP2W1, CYP3A4, CYP3A43, CYP3A5, CYP3A7, CYP4F2, DPYD, GSTM1, GSTP1, IFNL3, NAT1, NAT2, NUDT15, SLCO1B1, TPMT, UGT1A1, UGT2B7, VKORC1
Column: v1.xml-TABLE_1-Gene; v1.xml-TABLE_4-Gene; Supplementaryfile1.docx-1-Gene; Supplementaryfile1.docx-2-Gene; Supplementaryfile1.docx-3-Gene; and 1 more

Paper: PMC13745935
